Gene lists read by software from the paper's tables and supplementary files (Rummagene). Names were converted to human gene symbols, whatever the organism studied; row order is not kept.

Genes (37): POLR1F, TRARG1, TUSC1, TUSC2, TUSC3, TUT1, TVP23A, TVP23B, TVP23C, TVP23C-CDRT4, TWF1, TWF2, TWIST1, TWIST2, TWSG1, TXK, TXLNA, TXLNB, TXLNG, TXN, TXN2, TXNDC11, TXNDC12, TXNDC15, TXNDC16, TXNDC17, TXNDC2, TXNDC5, TXNDC8, TXNDC9, TXNIP, TXNL1, TXNL4A, TXNL4B, TXNRD1, TXNRD2, TXNRD3
Column: 41408_2023_863_MOESM2_ESM.pdf-540-TULP4
Caption: ~2-fold increase in global transcript abundance in diploid cells (Fig. 2a, b, Supplementary Figure **1**)  Supplementary Table 1

Genes (40): TYRO3, TYROBP, TYRP1, TYSND1, TYW1, TYW1B, TYW3, TYW5, U2AF1, U2AF1L4, U2AF2, U2SURP, UACA, UAP1, UAP1L1, UBA1, UBA2, UBA3, UBA5, UBA52, UBA6, UBA7, UBAC1, UBAC2, UBALD1, UBALD2, UBAP1, UBAP1L, UBAP2, UBAP2L, UBASH3A, UBASH3B, UBB, UBC, UBD, UBE2A, UBE2B, UBE2C, UBE2D1, UBE2D2
Column: 41408_2023_863_MOESM2_ESM.pdf-541-TYR
Caption: ~2-fold increase in global transcript abundance in diploid cells (Fig. 2a, b, Supplementary Figure **1**)  Supplementary Table 1

Genes (35): UBE2E1, UBE2E2, UBE2E3, UBE2F, UBE2G1, UBE2G2, UBE2H, UBE2I, UBE2J1, UBE2J2, UBE2K, UBE2L3, UBE2L6, UBE2M, UBE2N, UBE2NL, UBE2O, UBE2Q1, UBE2Q2, UBE2QL1, UBE2R2, UBE2S, UBE2T, UBE2U, UBE2V1, UBE2V2, UBE2W, UBE2Z, UBE3A, UBE3B, UBE3C, UBE3D, UBE4A, UBE4B, UBFD1
Column: 41408_2023_863_MOESM2_ESM.pdf-542-UBE2DNL
Caption: ~2-fold increase in global transcript abundance in diploid cells (Fig. 2a, b, Supplementary Figure **1**)  Supplementary Table 1

Genes (37): UBL5, UBL7, UBLCP1, UBN1, UBN2, UBOX5, UBP1, UBQLN1, UBQLN2, UBQLN3, UBQLN4, UBQLNL, UBR1, UBR2, UBR3, UBR4, UBR5, UBR7, UBTD1, UBTD2, UBTF, UBTFL1, UBXN1, UBXN10, UBXN11, UBXN2A, UBXN2B, UBXN4, UBXN6, UBXN7, UBXN8, UCHL1, UCHL3, UCHL5, UCK1, UCK2, UCKL1
Column: 41408_2023_863_MOESM2_ESM.pdf-543-UBL4B
Caption: ~2-fold increase in global transcript abundance in diploid cells (Fig. 2a, b, Supplementary Figure **1**)  Supplementary Table 1

Genes (40): NKAIN3, UCN, UCN2, UCN3, UCP1, UCP2, UCP3, UEVLD, UFC1, UFD1, UFL1, UFM1, UFSP1, UFSP2, UGCG, UGDH, UGGT1, UGGT2, UGP2, UGT1A1, UGT1A10, UGT1A3, UGT1A4, UGT1A5, UGT1A6, UGT1A7, UGT1A8, UGT1A9, UGT2A1, UGT2A2, UGT2A3, UGT2B10, UGT2B11, UGT2B15, UGT2B17, UGT2B28, UGT2B4, UGT2B7, UGT3A1, UGT3A2
Column: 41408_2023_863_MOESM2_ESM.pdf-544-UCMA
Caption: ~2-fold increase in global transcript abundance in diploid cells (Fig. 2a, b, Supplementary Figure **1**)  Supplementary Table 1

Genes (35): BLTP3A, BLTP3B, UHMK1, UHRF1, UHRF2, UIMC1, ULBP1, ULBP2, ULBP3, ULK1, ULK2, ULK3, ULK4, UMOD, UMODL1, UMPS, UNC119, UNC119B, UNC13A, UNC13B, UNC13C, UNC13D, UNC45A, UNC45B, UNC50, UNC5A, UNC5B, UNC5C, UNC5CL, UNC5D, UNC79, UNC80, UNC93A, UNC93B1, UNCX
Column: 41408_2023_863_MOESM2_ESM.pdf-545-UGT8
Caption: ~2-fold increase in global transcript abundance in diploid cells (Fig. 2a, b, Supplementary Figure **1**)  Supplementary Table 1

Genes (38): UPB1, UPF1, UPF2, UPF3A, UPF3B, UPK1A, UPK1B, UPK2, UPK3A, UPK3B, UPK3BL1, UPP1, UPP2, UPRT, UQCC1, UQCR10, UQCR11, UQCRB, UQCRC1, UQCRC2, UQCRFS1, UQCRH, UQCRHL, UQCRQ, URB1, URB2, URGCP, URGCP-MRPS24, URI1, URM1, UROC1, UROD, UROS, USB1, USE1, USF1, USF2, USH1C
Column: 41408_2023_863_MOESM2_ESM.pdf-546-UNQ6494
Caption: ~2-fold increase in global transcript abundance in diploid cells (Fig. 2a, b, Supplementary Figure **1**)  Supplementary Table 1

Genes (37): ATP5MK, USH2A, USHBP1, USO1, USP1, USP10, USP11, USP12, USP13, USP14, USP15, USP16, USP17L1, USP17L10, USP17L11, USP17L12, USP17L13, USP17L15, USP17L17, USP17L18, USP17L19, USP17L2, USP17L20, USP17L21, USP17L22, USP17L24, USP17L25, USP17L26, USP17L27, USP17L28, USP17L29, USP17L3, USP17L30, USP17L4, USP17L5, USP17L7, USP17L8
Column: 41408_2023_863_MOESM2_ESM.pdf-547-USH1G
Caption: ~2-fold increase in global transcript abundance in diploid cells (Fig. 2a, b, Supplementary Figure **1**)  Supplementary Table 1

Genes (39): USP21, USP22, USP24, USP25, USP26, USP27X, USP28, USP29, USP3, USP30, USP31, USP32, USP33, USP34, USP35, USP36, USP37, USP38, USP39, USP4, USP40, USP42, USP43, USP44, USP45, USP46, USP47, USP48, USP49, USP5, USP50, USP51, USP53, USP54, USP6, USP6NL, USP7, USP8, USP9X
Column: 41408_2023_863_MOESM2_ESM.pdf-548-USP20
Caption: ~2-fold increase in global transcript abundance in diploid cells (Fig. 2a, b, Supplementary Figure **1**)  Supplementary Table 1

Genes (41): USPL1, UST, UTF1, UTP11, UTP14A, UTP14C, UTP15, UTP18, UTP20, UTP23, UTP3, UTP6, UTRN, UTS2, UTS2B, UTS2R, UTY, UVRAG, UVSSA, UXS1, UXT, VAC14, VAMP1, VAMP2, VAMP3, VAMP4, VAMP5, VAMP7, VAMP8, VANGL1, VANGL2, VAPA, VAPB, VARS1, VARS2, VASH1, VASH2, VASN, VASP, VAT1, VAT1L
Column: 41408_2023_863_MOESM2_ESM.pdf-549-USP9Y
Caption: ~2-fold increase in global transcript abundance in diploid cells (Fig. 2a, b, Supplementary Figure **1**)  Supplementary Table 1

Genes (37): SELENOS, VAX1, VAX2, VBP1, VCAM1, VCAN, VCL, VCP, VCPIP1, VCX, VCX2, VCX3A, VCX3B, VCY, VCY1B, VDAC1, VDAC2, VDAC3, VDR, VEGFA, VEGFB, VEGFC, VENTX, VEPH1, VEZF1, VEZT, VGF, VGLL1, VGLL2, VGLL3, VGLL4, VHL, VHLL, VIL1, VILL, VIM, VIP
Column: 41408_2023_863_MOESM2_ESM.pdf-550-VAV3-AS1
Caption: ~2-fold increase in global transcript abundance in diploid cells (Fig. 2a, b, Supplementary Figure **1**)  Supplementary Table 1

Genes (39): DCAF1, VIPR2, VIT, VKORC1, VKORC1L1, VLDLR, VMA21, VMAC, VMO1, VMP1, VN1R1, VN1R2, VN1R4, VN1R5, VNN1, VNN2, VOPP1, VPREB1, VPREB3, VPS11, VPS13A, VPS13B, VPS13C, VPS13D, VPS16, VPS18, VPS25, VPS26A, VPS26B, VPS28, VPS29, VPS33A, VPS33B, VPS35, VPS36, VPS37A, VPS37B, VPS37C, VPS37D
Column: 41408_2023_863_MOESM2_ESM.pdf-551-VIPR1
Caption: ~2-fold increase in global transcript abundance in diploid cells (Fig. 2a, b, Supplementary Figure **1**)  Supplementary Table 1

Genes (38): VPS41, VPS45, VPS4A, VPS4B, VPS51, VPS52, VPS53, VPS54, VPS72, VPS8, VPS9D1, VRK1, VRK2, VRK3, VRTN, VSIG1, VSIG10, VSIG10L, VSIG2, VSIG4, VSIG8, VSNL1, VSTM1, VSTM2A, VSTM2B, VSTM2L, VSTM4, VSTM5, VSX1, VSX2, VTA1, VTCN1, VTI1A, VTI1B, VTN, VWA1, VWA2, VWA3A
Column: 41408_2023_863_MOESM2_ESM.pdf-552-VPS39
Caption: ~2-fold increase in global transcript abundance in diploid cells (Fig. 2a, b, Supplementary Figure **1**)  Supplementary Table 1

Genes (33): BUD23, GALNT17, INTS14, METTL27, RCC1L, TCEAL9, TMEM270, VWA5A, VWA5B1, VWA5B2, VWA7, VWA8, VWC2, VWC2L, VWCE, VWDE, VWF, WAC, WAPL, WARS1, WARS2, WAS, WASF1, WASF2, WASF3, WASHC1, WASL, WBP1, WBP11, WBP1L, WBP2, WBP2NL, WBP4
Column: 41408_2023_863_MOESM2_ESM.pdf-553-VWA3B
Caption: ~2-fold increase in global transcript abundance in diploid cells (Fig. 2a, b, Supplementary Figure **1**)  Supplementary Table 1

Genes (39): CFAP44, CFAP52, DYNC2I2, WDFY3, WDFY4, WDHD1, WDPCP, WDR1, WDR11, WDR12, WDR13, WDR17, WDR18, WDR19, WDR20, WDR24, WDR25, WDR26, WDR27, WDR3, WDR31, WDR33, WDR35, WDR36, WDR37, WDR38, WDR4, WDR41, WDR43, WDR44, WDR45, WDR45B, WDR46, WDR47, WDR48, WDR49, WDR5, WDR53, WDR54
Column: 41408_2023_863_MOESM2_ESM.pdf-554-WDFY2
Caption: ~2-fold increase in global transcript abundance in diploid cells (Fig. 2a, b, Supplementary Figure **1**)  Supplementary Table 1

Genes (41): CFAP251, CFAP43, CFAP57, DNAAF10, DNAI3, DNAI4, DPH7, DYNC2I1, NTAQ1, SKIC8, TBC1D31, WDR59, WDR5B, WDR6, WDR62, WDR64, WDR7, WDR70, WDR72, WDR73, WDR74, WDR75, WDR76, WDR77, WDR81, WDR82, WDR83, WDR83OS, WDR86, WDR87, WDR88, WDR89, WDR90, WDR91, WDR93, WDSUB1, WDTC1, WEE1, WEE2, WFDC1, WFDC10A
Column: 41408_2023_863_MOESM2_ESM.pdf-555-WDR55
Caption: ~2-fold increase in global transcript abundance in diploid cells (Fig. 2a, b, Supplementary Figure **1**)  Supplementary Table 1

Genes (38): CCN4, CCN5, CCN6, NSD2, NSD3, PYM1, WFDC11, WFDC12, WFDC13, WFDC2, WFDC3, WFDC5, WFDC6, WFDC8, WFDC9, WFIKKN1, WFIKKN2, WFS1, WHAMM, WIF1, WIPF1, WIPF2, WIPF3, WIPI1, WIPI2, WIZ, WLS, WNK1, WNK2, WNK3, WNK4, WNT1, WNT10A, WNT10B, WNT11, WNT16, WNT2, WNT2B
Column: 41408_2023_863_MOESM2_ESM.pdf-556-WFDC10B
Caption: ~2-fold increase in global transcript abundance in diploid cells (Fig. 2a, b, Supplementary Figure **1**)  Supplementary Table 1

Genes (32): GET1, RAB6D, WNT4, WNT5A, WNT5B, WNT6, WNT7A, WNT7B, WNT8A, WNT8B, WNT9A, WNT9B, WRAP53, WRAP73, WRN, WRNIP1, WSB1, WSB2, WSCD1, WSCD2, WT1, WTAP, WTIP, WWC1, WWC2, WWC3, WWOX, WWP1, WWP2, WWTR1, XAB2, XAF1
Column: 41408_2023_863_MOESM2_ESM.pdf-557-WNT3A
Caption: ~2-fold increase in global transcript abundance in diploid cells (Fig. 2a, b, Supplementary Figure **1**)  Supplementary Table 1

Genes (2): XAGE1B, XAGE2
Column: 41408_2023_863_MOESM2_ESM.pdf-558-XAGE1A
Caption: ~2-fold increase in global transcript abundance in diploid cells (Fig. 2a, b, Supplementary Figure **1**)  Supplementary Table 1

Genes (38): XAGE3, XAGE5, XBP1, XCL1, XCL2, XCR1, XDH, XG, XIAP, XIRP1, XIRP2, XK, XKR3, XKR4, XKR5, XKR6, XKR7, XKR8, XKR9, XKRX, XPA, XPC, XPNPEP1, XPNPEP2, XPNPEP3, XPO1, XPO4, XPO5, XPO6, XPO7, XPOT, XPR1, XRCC1, XRCC2, XRCC3, XRCC4, XRCC5, XRCC6
Column: 41408_2023_863_MOESM2_ESM.pdf-559-XAGE2B
Caption: ~2-fold increase in global transcript abundance in diploid cells (Fig. 2a, b, Supplementary Figure **1**)  Supplementary Table 1

Genes (42): XRN1, XRN2, XRRA1, XXYLT1, XYLB, XYLT1, XYLT2, YAE1, YAF2, YAP1, YARS1, YARS2, YBEY, YBX1, YBX2, YDJC, YEATS2, YEATS4, YES1, YIF1A, YIF1B, YIPF1, YIPF2, YIPF3, YIPF4, YIPF5, YIPF6, YIPF7, YJEFN3, YKT6, YLPM1, YME1L1, YOD1, YPEL1, YPEL2, YPEL3, YPEL4, YPEL5, YRDC, YTHDC1, YTHDC2, YTHDF1
Column: 41408_2023_863_MOESM2_ESM.pdf-560-XRCC6BP1
Caption: ~2-fold increase in global transcript abundance in diploid cells (Fig. 2a, b, Supplementary Figure **1**)  Supplementary Table 1

Genes (39): MAP3K20, PTGR3, YTHDF3, YWHAB, YWHAE, YWHAG, YWHAH, YWHAQ, YWHAZ, YY1, YY1AP1, YY2, ZACN, ZAN, ZAP70, ZAR1, ZAR1L, ZBBX, ZBED1, ZBED2, ZBED3, ZBED4, ZBED5, ZBED6, ZBP1, ZBTB1, ZBTB10, ZBTB11, ZBTB12, ZBTB14, ZBTB16, ZBTB17, ZBTB18, ZBTB2, ZBTB20, ZBTB21, ZBTB22, ZBTB24, ZBTB25
Column: 41408_2023_863_MOESM2_ESM.pdf-561-YTHDF2
Caption: ~2-fold increase in global transcript abundance in diploid cells (Fig. 2a, b, Supplementary Figure **1**)  Supplementary Table 1

Genes (42): TSLIG1, ZBTB3, ZBTB32, ZBTB33, ZBTB34, ZBTB37, ZBTB38, ZBTB39, ZBTB4, ZBTB40, ZBTB41, ZBTB42, ZBTB43, ZBTB44, ZBTB45, ZBTB46, ZBTB47, ZBTB48, ZBTB49, ZBTB5, ZBTB6, ZBTB7A, ZBTB7B, ZBTB7C, ZBTB8A, ZBTB8B, ZBTB9, ZC2HC1A, ZC2HC1B, ZC2HC1C, ZC3H10, ZC3H11A, ZC3H12A, ZC3H12B, ZC3H12C, ZC3H12D, ZC3H13, ZC3H14, ZC3H15, ZC3H18, ZC3H3, ZC3H4
Column: 41408_2023_863_MOESM2_ESM.pdf-562-ZBTB26
Caption: ~2-fold increase in global transcript abundance in diploid cells (Fig. 2a, b, Supplementary Figure **1**)  Supplementary Table 1

Genes (42): RTL3, RTL4, TUT4, TUT7, ZC3H7A, ZC3H7B, ZC3H8, ZC3HAV1, ZC3HAV1L, ZC3HC1, ZC4H2, ZCCHC10, ZCCHC12, ZCCHC13, ZCCHC14, ZCCHC17, ZCCHC18, ZCCHC2, ZCCHC24, ZCCHC3, ZCCHC4, ZCCHC7, ZCCHC8, ZCCHC9, ZCRB1, ZCWPW1, ZCWPW2, ZDBF2, ZDHHC1, ZDHHC11, ZDHHC12, ZDHHC13, ZDHHC14, ZDHHC15, ZDHHC16, ZDHHC17, ZDHHC18, ZDHHC19, ZDHHC2, ZDHHC20, ZDHHC21, ZDHHC22
Column: 41408_2023_863_MOESM2_ESM.pdf-563-ZC3H6
Caption: ~2-fold increase in global transcript abundance in diploid cells (Fig. 2a, b, Supplementary Figure **1**)  Supplementary Table 1

Genes (35): ZDHHC24, ZDHHC3, ZDHHC4, ZDHHC5, ZDHHC6, ZDHHC7, ZDHHC8, ZDHHC9, ZEB1, ZEB2, ZER1, ZFAND1, ZFAND2A, ZFAND2B, ZFAND3, ZFAND4, ZFAND5, ZFAND6, ZFAT, ZFC3H1, ZFHX2, ZFHX3, ZFHX4, ZFP1, ZFP14, ZFP2, ZFP28, ZFP3, ZFP30, ZFP36, ZFP36L1, ZFP36L2, ZFP37, ZNF106, ZNF112
Column: 41408_2023_863_MOESM2_ESM.pdf-564-ZDHHC23
Caption: ~2-fold increase in global transcript abundance in diploid cells (Fig. 2a, b, Supplementary Figure **1**)  Supplementary Table 1

Genes (39): RBSN, ZFP57, ZFP62, ZFP64, ZFP69, ZFP69B, ZFP82, ZFP90, ZFP91, ZFP92, ZFPL1, ZFPM1, ZFPM2, ZFR, ZFR2, ZFX, ZFY, ZFYVE1, ZFYVE16, ZFYVE19, ZFYVE21, ZFYVE26, ZFYVE27, ZFYVE28, ZFYVE9, ZG16, ZG16B, ZGLP1, ZGPAT, ZHX1, ZHX2, ZHX3, ZIC1, ZIC2, ZIC3, ZIC4, ZIC5, ZIK1, ZIM2
Column: 41408_2023_863_MOESM2_ESM.pdf-565-ZFP42
Caption: ~2-fold increase in global transcript abundance in diploid cells (Fig. 2a, b, Supplementary Figure **1**)  Supplementary Table 1

Genes (41): TMEM35B, ZBTB35, ZKSCAN1, ZKSCAN2, ZKSCAN3, ZKSCAN4, ZKSCAN5, ZKSCAN7, ZKSCAN8, ZMAT1, ZMAT2, ZMAT3, ZMAT4, ZMAT5, ZMIZ1, ZMIZ2, ZMPSTE24, ZMYM1, ZMYM2, ZMYM3, ZMYM4, ZMYM5, ZMYM6, ZMYND10, ZMYND11, ZMYND12, ZMYND15, ZMYND19, ZMYND8, ZNF10, ZNF100, ZNF101, ZNF107, ZNF114, ZNF117, ZNF12, ZNF121, ZNF124, ZNF132, ZNF133, ZNF134
Column: 41408_2023_863_MOESM2_ESM.pdf-566-ZIM3
Caption: ~2-fold increase in global transcript abundance in diploid cells (Fig. 2a, b, Supplementary Figure **1**)  Supplementary Table 1

Genes (35): ZNF136, ZNF138, ZNF14, ZNF140, ZNF141, ZNF142, ZNF143, ZNF146, ZNF148, ZNF154, ZNF155, ZNF157, ZNF16, ZNF160, ZNF165, ZNF169, ZNF17, ZNF174, ZNF175, ZNF177, ZNF18, ZNF180, ZNF181, ZNF182, ZNF184, ZNF185, ZNF189, ZNF19, ZNF195, ZNF197, ZNF2, ZNF20, ZNF200, ZNF202, ZNF205
Column: 41408_2023_863_MOESM2_ESM.pdf-567-ZNF135
Caption: ~2-fold increase in global transcript abundance in diploid cells (Fig. 2a, b, Supplementary Figure **1**)  Supplementary Table 1

Genes (39): ZNF214, ZNF215, ZNF217, ZNF219, ZNF22, ZNF221, ZNF222, ZNF223, ZNF224, ZNF225, ZNF226, ZNF227, ZNF229, ZNF23, ZNF230, ZNF232, ZNF233, ZNF234, ZNF235, ZNF236, ZNF239, ZNF24, ZNF248, ZNF25, ZNF250, ZNF251, ZNF253, ZNF254, ZNF256, ZNF257, ZNF26, ZNF260, ZNF263, ZNF264, ZNF266, ZNF267, ZNF268, ZNF273, ZPR1
Column: 41408_2023_863_MOESM2_ESM.pdf-569-ZNF213
Caption: ~2-fold increase in global transcript abundance in diploid cells (Fig. 2a, b, Supplementary Figure **1**)  Supplementary Table 1

Genes (30): ZNF275, ZNF276, ZNF277, ZNF28, ZNF280A, ZNF280B, ZNF280C, ZNF280D, ZNF281, ZNF282, ZNF283, ZNF284, ZNF285, ZNF286A, ZNF287, ZNF292, ZNF296, ZNF3, ZNF30, ZNF300, ZNF302, ZNF304, ZNF311, ZNF317, ZNF318, ZNF319, ZNF32, ZNF320, ZNF322, ZNF324
Column: 41408_2023_863_MOESM2_ESM.pdf-570-ZNF274
Caption: ~2-fold increase in global transcript abundance in diploid cells (Fig. 2a, b, Supplementary Figure **1**)  Supplementary Table 1

Genes (40): ZNF334, ZNF335, ZNF337, ZNF33A, ZNF33B, ZNF34, ZNF341, ZNF343, ZNF345, ZNF346, ZNF347, ZNF35, ZNF350, ZNF354A, ZNF354B, ZNF354C, ZNF358, ZNF362, ZNF365, ZNF366, ZNF367, ZNF37A, ZNF382, ZNF383, ZNF384, ZNF385A, ZNF385B, ZNF385C, ZNF385D, ZNF391, ZNF394, ZNF395, ZNF396, ZNF397, ZNF398, ZNF404, ZNF407, ZNF408, ZNF41, ZNF410
Column: 41408_2023_863_MOESM2_ESM.pdf-572-ZNF333
Caption: ~2-fold increase in global transcript abundance in diploid cells (Fig. 2a, b, Supplementary Figure **1**)  Supplementary Table 1

Genes (42): ZNF415, ZNF416, ZNF417, ZNF418, ZNF419, ZNF420, ZNF423, ZNF425, ZNF426, ZNF428, ZNF429, ZNF43, ZNF430, ZNF431, ZNF432, ZNF433, ZNF436, ZNF438, ZNF439, ZNF44, ZNF440, ZNF441, ZNF442, ZNF443, ZNF444, ZNF445, ZNF446, ZNF449, ZNF45, ZNF451, ZNF454, ZNF460, ZNF461, ZNF462, ZNF467, ZNF468, ZNF469, ZNF470, ZNF471, ZNF473, ZNF474, ZNF479
Column: 41408_2023_863_MOESM2_ESM.pdf-573-ZNF414
Caption: ~2-fold increase in global transcript abundance in diploid cells (Fig. 2a, b, Supplementary Figure **1**)  Supplementary Table 1

Genes (40): ZNF480, ZNF483, ZNF484, ZNF485, ZNF486, ZNF487, ZNF488, ZNF490, ZNF491, ZNF492, ZNF493, ZNF496, ZNF497, ZNF500, ZNF501, ZNF502, ZNF503, ZNF506, ZNF507, ZNF510, ZNF511, ZNF512, ZNF512B, ZNF513, ZNF514, ZNF516, ZNF517, ZNF518A, ZNF518B, ZNF519, ZNF521, ZNF524, ZNF525, ZNF526, ZNF527, ZNF528, ZNF529, ZNF530, ZNF532, ZNF534
Column: 41408_2023_863_MOESM2_ESM.pdf-574-ZNF48
Caption: ~2-fold increase in global transcript abundance in diploid cells (Fig. 2a, b, Supplementary Figure **1**)  Supplementary Table 1

Genes (40): ZNF541, ZNF543, ZNF544, ZNF546, ZNF547, ZNF548, ZNF549, ZNF550, ZNF551, ZNF552, ZNF554, ZNF555, ZNF556, ZNF557, ZNF558, ZNF559, ZNF559-ZNF177, ZNF560, ZNF561, ZNF562, ZNF563, ZNF564, ZNF565, ZNF566, ZNF567, ZNF568, ZNF569, ZNF57, ZNF570, ZNF571, ZNF572, ZNF573, ZNF574, ZNF575, ZNF576, ZNF577, ZNF578, ZNF579, ZNF580, ZNF581
Column: 41408_2023_863_MOESM2_ESM.pdf-575-ZNF540
Caption: ~2-fold increase in global transcript abundance in diploid cells (Fig. 2a, b, Supplementary Figure **1**)  Supplementary Table 1

Genes (40): ZNF583, ZNF584, ZNF585A, ZNF585B, ZNF586, ZNF587, ZNF587B, ZNF589, ZNF592, ZNF593, ZNF594, ZNF595, ZNF596, ZNF597, ZNF598, ZNF599, ZNF600, ZNF605, ZNF606, ZNF607, ZNF608, ZNF609, ZNF610, ZNF611, ZNF613, ZNF614, ZNF615, ZNF616, ZNF618, ZNF619, ZNF620, ZNF621, ZNF622, ZNF623, ZNF624, ZNF625, ZNF626, ZNF627, ZNF628, ZNF629
Column: 41408_2023_863_MOESM2_ESM.pdf-576-ZNF582
Caption: ~2-fold increase in global transcript abundance in diploid cells (Fig. 2a, b, Supplementary Figure **1**)  Supplementary Table 1

Genes (37): CBLL2, ZNF638, ZNF639, ZNF641, ZNF644, ZNF646, ZNF648, ZNF649, ZNF652, ZNF653, ZNF654, ZNF655, ZNF658, ZNF660, ZNF662, ZNF664, ZNF665, ZNF667, ZNF668, ZNF669, ZNF670, ZNF671, ZNF672, ZNF674, ZNF675, ZNF676, ZNF677, ZNF678, ZNF679, ZNF680, ZNF681, ZNF682, ZNF683, ZNF684, ZNF687, ZNF688, ZNF689
Column: 41408_2023_863_MOESM2_ESM.pdf-577-ZNF630
Caption: ~2-fold increase in global transcript abundance in diploid cells (Fig. 2a, b, Supplementary Figure **1**)  Supplementary Table 1

Genes (40): KRABD5, ZNF691, ZNF692, ZNF695, ZNF696, ZNF697, ZNF699, ZNF7, ZNF70, ZNF700, ZNF701, ZNF703, ZNF704, ZNF705A, ZNF705B, ZNF705D, ZNF705G, ZNF706, ZNF707, ZNF708, ZNF709, ZNF71, ZNF710, ZNF711, ZNF713, ZNF714, ZNF716, ZNF717, ZNF718, ZNF721, ZNF724, ZNF726, ZNF727, ZNF728, ZNF729, ZNF732, ZNF735, ZNF736, ZNF737, ZNF738
Column: 41408_2023_863_MOESM2_ESM.pdf-578-ZNF69
Caption: ~2-fold increase in global transcript abundance in diploid cells (Fig. 2a, b, Supplementary Figure **1**)  Supplementary Table 1

Genes (38): ZNF740, ZNF746, ZNF747, ZNF749, ZNF750, ZNF75A, ZNF75D, ZNF76, ZNF761, ZNF763, ZNF764, ZNF765, ZNF766, ZNF768, ZNF77, ZNF770, ZNF771, ZNF772, ZNF773, ZNF774, ZNF775, ZNF776, ZNF777, ZNF778, ZNF780A, ZNF780B, ZNF782, ZNF783, ZNF784, ZNF785, ZNF786, ZNF787, ZNF789, ZNF79, ZNF790, ZNF791, ZNF792, ZNF793
Column: 41408_2023_863_MOESM2_ESM.pdf-579-ZNF74
Caption: ~2-fold increase in global transcript abundance in diploid cells (Fig. 2a, b, Supplementary Figure **1**)  Supplementary Table 1

Genes (35): ZNF8, ZNF80, ZNF800, ZNF804A, ZNF804B, ZNF805, ZNF808, ZNF81, ZNF813, ZNF814, ZNF816, ZNF816-ZNF321P, ZNF821, ZNF823, ZNF827, ZNF829, ZNF83, ZNF830, ZNF831, ZNF835, ZNF836, ZNF837, ZNF839, ZNF84, ZNF841, ZNF843, ZNF844, ZNF845, ZNF846, ZNF85, ZNF850, ZNF853, ZNF860, ZNF862, ZNF865
Column: 41408_2023_863_MOESM2_ESM.pdf-580-ZNF799
Caption: ~2-fold increase in global transcript abundance in diploid cells (Fig. 2a, b, Supplementary Figure **1**)  Supplementary Table 1

Genes (32): POLR1H, ZNF879, ZNF880, ZNF883, ZNF90, ZNF91, ZNF92, ZNF93, ZNF98, ZNF99, ZNFX1, ZNHIT1, ZNHIT2, ZNHIT3, ZNHIT6, ZNRF1, ZNRF2, ZNRF3, ZNRF4, ZP1, ZP2, ZP3, ZP4, ZPBP, ZPBP2, ZPLD1, ZRANB1, ZRANB2, ZRANB3, ZRSR2, ZSCAN1, ZSCAN10
Column: 41408_2023_863_MOESM2_ESM.pdf-581-ZNF878
Caption: ~2-fold increase in global transcript abundance in diploid cells (Fig. 2a, b, Supplementary Figure **1**)  Supplementary Table 1

Genes (35): ZSCAN2, ZSCAN20, ZSCAN21, ZSCAN22, ZSCAN23, ZSCAN25, ZSCAN26, ZSCAN29, ZSCAN30, ZSCAN31, ZSCAN32, ZSCAN4, ZSCAN5A, ZSCAN5B, ZSCAN9, ZSWIM1, ZSWIM2, ZSWIM3, ZSWIM4, ZSWIM5, ZSWIM6, ZSWIM7, ZSWIM8, ZUP1, ZW10, ZWILCH, ZWINT, ZXDA, ZXDB, ZXDC, ZYG11A, ZYG11B, ZYX, ZZEF1, ZZZ3
Column: 41408_2023_863_MOESM2_ESM.pdf-582-ZSCAN18
Caption: ~2-fold increase in global transcript abundance in diploid cells (Fig. 2a, b, Supplementary Figure **1**)  Supplementary Table 1

Genes (21): B3GALT1, COBLL1, CSRNP3, DPP4, FAP, FIGN, GALNT3, GCA, GCG, GRB14, IFIH1, KCNH7, SCN1A, SCN2A, SCN3A, SCN7A, SCN9A, SLC38A11, SLC4A10, TTC21B, XIRP2
Column: 41408_2023_863_MOESM3_ESM.pdf-109-AC009487_4; 41408_2023_863_MOESM3_ESM.pdf-1703-AC009487_4
Caption: KBM7 cells (Fig. 3a, first column, upper panel), but did not peak until late S/G**2**  Supplementary Table 2

Genes (31): AGFG1, ARMC9, B3GNT7, C2orf72, CAB39, CCL20, COL4A3, COL4A4, DAW1, DNER, FBXO36, GPR55, HTR2B, ITM2C, MFF, NMUR1, NUCLEOLIN, PID1, PSMD1, PTMA, SLC16A14, SLC19A3, SP100, SP110, SP140, SP140L, SPATA3, SPHKAP, TEX44, TM4SF20, TRIP12
Column: 41408_2023_863_MOESM3_ESM.pdf-124-RHBDD1; 41408_2023_863_MOESM3_ESM.pdf-2513-RHBDD1
Caption: KBM7 cells (Fig. 3a, first column, upper panel), but did not peak until late S/G**2**  Supplementary Table 2

Genes (5): CD99L2, HMGB3, MAMLD1, MTM1, MTMR1
Column: 41408_2023_863_MOESM3_ESM.pdf-336-LINC00894; 41408_2023_863_MOESM3_ESM.pdf-1131-LINC00894; 41408_2023_863_MOESM3_ESM.pdf-1930-LINC00894; 41408_2023_863_MOESM3_ESM.pdf-3515-LINC00894
Caption: KBM7 cells (Fig. 3a, first column, upper panel), but did not peak until late S/G**2**  Supplementary Table 2

Genes (42): KRT13, KRT31, KRT32, KRT33A, KRT33B, KRT34, KRT35, KRT36, KRT37, KRT38, KRTAP1-1, KRTAP1-3, KRTAP1-4, KRTAP1-5, KRTAP16-1, KRTAP17-1, KRTAP2-1, KRTAP2-2, KRTAP2-3, KRTAP2-4, KRTAP29-1, KRTAP3-1, KRTAP4-1, KRTAP4-11, KRTAP4-12, KRTAP4-16, KRTAP4-2, KRTAP4-3, KRTAP4-4, KRTAP4-5, KRTAP4-6, KRTAP4-7, KRTAP4-8, KRTAP4-9, KRTAP9-1, KRTAP9-2, KRTAP9-3, KRTAP9-4, KRTAP9-6, KRTAP9-7, KRTAP9-8, KRTAP9-9
Column: 41408_2023_863_MOESM3_ESM.pdf-646-KRTAP3-2; 41408_2023_863_MOESM3_ESM.pdf-1450-KRTAP3-2; 41408_2023_863_MOESM3_ESM.pdf-2244-KRTAP3-2; 41408_2023_863_MOESM3_ESM.pdf-3034-KRTAP3-2; 41408_2023_863_MOESM3_ESM.pdf-3819-KRTAP3-2
Caption: KBM7 cells (Fig. 3a, first column, upper panel), but did not peak until late S/G**2**  Supplementary Table 2

Genes (34): APBA3, ATCAY, CACTIN, CELF5, CREB3L3, DAPK3, DOHH, EEF2, FZR1, GIPC3, GNA11, GNA15, HMG20B, MAP2K2, MATK, MFSD12, MRPL54, NCLN, NFIC, NMRK2, PIAS4, PIP5K1C, RAX2, S1PR4, SIRT6, SMIM24, TBXA2R, TEKTIP1, TJP3, TLE2, TLE5, TLE6, ZBTB7A, ZFR2
Column: 41408_2023_863_MOESM3_ESM.pdf-709-ZNF77; 41408_2023_863_MOESM3_ESM.pdf-1511-ZNF77; 41408_2023_863_MOESM3_ESM.pdf-2305-ZNF77; 41408_2023_863_MOESM3_ESM.pdf-3095-ZNF77; 41408_2023_863_MOESM3_ESM.pdf-3879-ZNF77
Caption: KBM7 cells (Fig. 3a, first column, upper panel), but did not peak until late S/G**2**  Supplementary Table 2

Genes (24): B3GALT1, COBLL1, CSRNP3, DPP4, FAP, FIGN, GALNT3, GCA, GCG, GRB14, IFIH1, KCNH7, PSMD14, SCN1A, SCN2A, SCN3A, SCN7A, SCN9A, SLC38A11, SLC4A10, TANK, TBR1, TTC21B, XIRP2
Column: 41408_2023_863_MOESM3_ESM.pdf-898-AC009313_1; 41408_2023_863_MOESM3_ESM.pdf-2499-AC009313_1
Caption: KBM7 cells (Fig. 3a, first column, upper panel), but did not peak until late S/G**2**  Supplementary Table 2

Genes (29): AGFG1, ARMC9, B3GNT7, C2orf72, CAB39, CCL20, DAW1, DNER, FBXO36, GPR55, HTR2B, ITM2C, MFF, NMUR1, NUCLEOLIN, PID1, PSMD1, PTMA, SLC16A14, SLC19A3, SP100, SP110, SP140, SP140L, SPATA3, SPHKAP, TEX44, TM4SF20, TRIP12
Column: 41408_2023_863_MOESM3_ESM.pdf-912-AC097662_2
Caption: KBM7 cells (Fig. 3a, first column, upper panel), but did not peak until late S/G**2**  Supplementary Table 2

Genes (6): KLHL34, MBTPS2, PHEX, SMPX, SMS, YY2
Column: 41408_2023_863_MOESM3_ESM.pdf-1113-CNKSR2; 41408_2023_863_MOESM3_ESM.pdf-3496-CNKSR2
Caption: KBM7 cells (Fig. 3a, first column, upper panel), but did not peak until late S/G**2**  Supplementary Table 2

Genes (6): ABITRAM, CTNNAL1, EPB41L4B, FRRS1L, PTPN3, TMEM245
Column: 41408_2023_863_MOESM3_ESM.pdf-1185-IKBKAP
Caption: KBM7 cells (Fig. 3a, first column, upper panel), but did not peak until late S/G**2**  Supplementary Table 2

Genes (6): IMP4, MZT2B, PTPN18, SMPD4, TUBA3E, VMA22
Column: 41408_2023_863_MOESM3_ESM.pdf-1699-CCDC74B
Caption: KBM7 cells (Fig. 3a, first column, upper panel), but did not peak until late S/G**2**  Supplementary Table 2

Genes (7): C22orf15, CHCHD10, DRICH1, IGLL1, RGL4, VPREB3, ZNF70
Column: 41408_2023_863_MOESM3_ESM.pdf-2358-PCAT14; 41408_2023_863_MOESM3_ESM.pdf-3149-PCAT14
Caption: KBM7 cells (Fig. 3a, first column, upper panel), but did not peak until late S/G**2**  Supplementary Table 2

Genes (27): B3GALT1, CERS6, COBLL1, CSRNP3, DPP4, FAP, FIGN, GALNT3, GCA, GCG, GRB14, IFIH1, KCNH7, NOSTRIN, PSMD14, SCN1A, SCN2A, SCN3A, SCN7A, SCN9A, SLC38A11, SLC4A10, STK39, TANK, TBR1, TTC21B, XIRP2
Column: 41408_2023_863_MOESM3_ESM.pdf-3287-AC009313_1
Caption: KBM7 cells (Fig. 3a, first column, upper panel), but did not peak until late S/G**2**  Supplementary Table 2

Paper: PMC10247733 (part 15 of 15)
